Paper: PMC8970063
Source: Rummagene, which extracts columns of genes from supplementary tables. Genes are given as human symbols even where the study used another organism, and not in the table's order.

Column: 11135_2022_Article_1365.nxml--Representation; 11135_2022_Article_1365.nxml--Factors
Caption: and 0 state the nonlinear relationship between variables in the Pearson correlation system. Table **6**  Pearson correlation matrix for input and output parameterF1F2F3F4F5F6F7F8F9F10F11P1
Genes (9): F11, F9, F8, F5, F3, F10, F2, F7, ATP5PF
